Paper: PMC11185754 (part 5 of 5)
Gene lists read by software from the paper's tables and supplementary files (Rummagene). Names were converted to human gene symbols, whatever the organism studied; row order is not kept.

Column: media-2.xlsx-1_Genes-Symbol
Genes (1149): AAAS, AAMP, AARS1, AARS2, AASDHPPT, ABCA10, ABCB7, ABCD3, ABCE1, ABHD16A, ABHD17B, ABHD5, ACACA, ACAD9, ACADM, ACADS, ACAT1, ACAT2, ACER1, ACLY, ACP6, ACSL1, ACSL3, ACSL4, ACSL5, ACSL6, ACTB, ACTG1, ADAM30, ADRM1, AFG2A, AFG3L2, AGBL2, AGPAT1, AGPAT2, AHCY, AIFM2, AIP, AK4, AKT2, AKT3, ALB, ALDH3B1, ALDH3B2, ALDOA, ALG10B, ALG11, ALG2, ALG3, ALG5, ALG6, ALG8, ALG9, ALOX15, AMY1B, ANAPC10, ANKRD13D, ANKRD52, ANXA1, ANXA2, ANXA7, AP2S1, APAF1, API5, APOC2, APOE, APOOL, ARCN1, ARF4, ARF5, ARFGAP1, ARHGAP15, ARHGAP21, ARHGEF25, ARL1, ARL4D, ARL8A, ARMC5, ASB4, ASPDH, ATE1, ATG2A, ATG2B, ATL3, ATP1A1, ATP23, ATP2A2, ATP2C1, ATP5F1A, ATP5F1B, ATP5F1C, ATP5F1D, ATP5ME, ATP5MG, ATP5PB, ATP5PD, ATP5PO, ATP6AP1, ATP6V0A1, ATP6V0B, ATP6V1E1, ATP6V1F, ATP6V1G1, ATPAF2, ATR, AUP1, AZGP1, B3GNT2, B4GALT7, BAD, BAG2, BAG3, BAMBI, BAP1, BARD1, BAX, BCAP31, BCAS4, BCL2L14, BIRC5, BLMH, BOP1, BPNT1, BRAT1, BSCL2, C1GALT1C1, C1RL, C7, CABP2, CABP4, CACFD1, CALM1, CALR, CARM1, CARNS1, CASP14, CASP8, CAV1, CAV2, CAVIN1, CCDC28B, CCDC42, CCND1, CCS, CCT2, CCT4, CCT5, CD36, CD8B, CDC20, CDC25A, CDC27, CDCA8, CDIPT, CDK1, CEBPA, CENPM, CEPT1, CFL1, CHERP, CHGA, CHKA, CHMP4B, CHMP4C, CHP1, CHST1, CIAO1, CIAPIN1, CIDEA, CIDEB, CIDEC, CIP2A, CKAP4, CLCC1, CLEC6A, CLPTM1L, CNOT4, COA3, COA5, COA7, COL3A1, COPG1, COPS2, COPS3, COPS4, COPS5, COPS6, COQ3, COQ4, COX10, COX11, COX15, COX17, COX18, COX20, COX4I1, COX5A, COX5B, COX6A1, COX6B1, COX6C, COX7B, COX7C, COX8A, COXFA4, CPTP, CRACR2A, CREBBP, CS, CSE1L, CSK, CSNK1A1, CSTB, CTAGE1, CTDNEP1, CTPS1, CUL1, CUL5, CXXC1, CYB5R3, CYC1, CYCS, CYP19A1, CYP3A5, CYP51A1, DAD1, DAGLA, DAO, DBR1, DBT, DCAF1, DCAF12, DCAF13, DCAF7, DCLRE1B, DCP2, DCPS, DDI2, DDX10, DDX39B, DDX5, DDX6, DEFB115, DEFB123, DEPDC5, DERL1, DERL2, DGAT1, DGAT2, DGKZ, DHDDS, DHPS, DHRS1, DHRS3, DHX36, DIS3, DLAT, DLD, DLST, DMAC1, DNASE2B, DNM1L, DOHH, DOK4, DOLPP1, DPAGT1, DPH2, DPH3, DPP3, DR1, DRAM2, DRAP1, DSP, DTYMK, DUSP3, EARS2, ECSIT, EDEM2, EDEM3, EEA1, EEF1A1, EFCAB14, EGLN1, EHD1, EIF2S3, EIF3A, EIF4G1, EIF6, EIPR1, ELAVL1, ELMOD2, ELOC, ELP5, ELP6, EMC1, EMC3, EMC7, EP300, EPHX4, EPS15, ERH, EXT1, F2RL1, FAAH, FABP12, FABP4, FABP5, FABP7, FAF2, FAM114A1, FAM177A1, FAR1, FASN, FAU, FBXL2, FBXO16, FBXW11, FBXW7, FBXW9, FDFT1, FDX1, FDXR, FERMT2, FGF21, FITM1, FITM2, FLVCR1, FOLH1, FOXA3, FRRS1, FRS2, FXN, G0S2, G3BP1, GAL3ST3, GAL3ST4, GALNT12, GAPDH, GATB, GCC1, GCSH, GDF5, GFER, GFPT1, GIMAP2, GIMAP7, GINS3, GLMN, GMEB1, GNB1L, GNG3, GNPTAB, GOLGA6L6, GOLGA7, GPAA1, GPAT4, GPHRB, GPN2, GPN3, GPR152, GPR61, GPX4, GPX6, GREB1L, GRK2, GRPEL1, GTPBP10, GTPBP6, GTPBP8, H1-10, H2AC14, H2BC1, H3-7, H4C16, HACD2, HACD3, HAMP, HCST, HDAC2, HDAC3, HEMK2, HIC2, HILPDA, HK2, HMGCR, HMGCS1, HMGCS2, HNF1A, HNF4A, HNRNPM, HP, HSD17B10, HSD17B11, HSD17B12, HSD17B7, HSDL1, HSP90AB1, HSPA14, HSPA5, HSPA8, HSPA9, HSPE1, HTATIP2, HUS1, HYI, HYOU1, HYPK, IBA57, ICOSLG, IL12RB2, IL17B, IL17RA, IL23R, IL26, IL32, IL37, IL4R, ILF2, ILF3, IMPDH2, INPP5K, INSIG1, INSIG2, INTS10, INTS14, IPO11, IRAK1, IRF2BP2, IRS1, ITCH, JMJD4, JOSD2, JUP, KANSL1, KANSL3, KAT2A, KAT2B, KAT8, KATNA1, KATNAL2, KCMF1, KCNA10, KCNK15, KCTD10, KIF16B, KLB, KLC2, KLHL18, KLHL2, KMT2D, KPNA2, LAGE3, LAMTOR1, LAMTOR2, LAMTOR3, LAMTOR4, LAMTOR5, LAS1L, LASP1, LCN2, LDAF1, LDHA, LDLR, LETM1, LIAS, LIG3, LIPA, LIPE, LIPT1, LIPT2, LMLN, LONP1, LOXL1, LPCAT1, LPCAT2, LPIN2, LRBA, LRFN3, LRFN4, LRPPRC, LRR1, LRRC19, LSM12, LSM3, LSS, LTO1, LUC7L3, LYZ, LYZL4, M6PR, MAD2L1, MAGEA4, MAGEC2, MANEAL, MAPK1IP1L, MAPKAP1, MARCHF6, MAT2A, MAU2, MBD3L3, MBOAT2, MBTPS1, MBTPS2, MCAT, MCMBP, MECR, MED12, MED16, MED19, METAP1, METTL1, METTL16, METTL9, MFAP1, MFN1, MFN2, MGLL, MICAL2, MICOS10, MIPEP, MIS12, MLX, MMP14, MON2, MORC2, MPC1, MPC2, MRE11, MRPL37, MRPL38, MRPL39, MRPL4, MRPL43, MRPL45, MRPL47, MRPL52, MRPL53, MRPL54, MRPS16, MRPS2, MRPS26, MRPS27, MRPS33, MRPS34, MRPS6, MSL2, MTBP, MTF1, MTG2, MTO1, MTOR, MVD, MVK, MYEOV, MYLIP, MYO9B, NAA10, NAA15, NAA25, NAA30, NAA35, NAA38, NAGPA, NAGS, NANP, NASP, NBAS, NBPF15, NBPF3, NCEH1, NCOA6, NCOR1, NDE1, NDN, NDOR1, NDST4, NDUFA1, NDUFA10, NDUFA13, NDUFA2, NDUFA6, NDUFA7, NDUFA8, NDUFAB1, NDUFAF1, NDUFAF3, NDUFAF6, NDUFAF7, NDUFB1, NDUFB10, NDUFB11, NDUFB4, NDUFB5, NDUFB6, NDUFB7, NDUFB8, NDUFB9, NDUFC1, NDUFC2, NDUFS1, NDUFS2, NDUFS3, NDUFS5, NDUFS6, NDUFS7, NDUFS8, NDUFV1, NDUFV2, NEDD8, NELFB, NELFCD, NEMF, NFKBID, NFU1, NFYB, NGB, NGLY1, NLE1, NLRC5, NME6, NOA1, NOC3L, NOC4L, NPC1, NPC2, NPEPPS, NPIPA7, NPLOC4, NR2C2AP, NR6A1, NRAS, NRF1, NSDHL, NSUN4, NUBP1, NUBP2, NUBPL, NUDCD3, NUS1, NUTF2, OGT, OLFML3, OPA1, OPA3, OR4A47, OR7G2, OSBP, OSBPL11, OSBPL9, OSGEP, OXR1, OXSM, P4HTM, PA2G4, PABPC1, PAFAH1B1, PARD3, PARD6B, PARK7, PARS2, PARVG, PC, PCDH17, PCDHA1, PCYOX1, PCYT1A, PCYT1B, PCYT2, PDCD2, PDCD7, PDHA1, PDHB, PDK2, PDPK1, PDSS1, PEX13, PGAP3, PGGT1B, PGM3, PHB1, PHB2, PHF13, PHF23, PHF8, PIP5KL1, PITPNB, PITPNM1, PKM, PKMYT1, PLAAT2, PLIN1, PLIN2, PLIN3, PLIN4, PLIN5, PLPPR5, PMM2, PMPCB, PNISR, PNPLA2, PNPLA3, POLG2, POLR2H, POMP, PPA2, PPIA, PPIAL4G, PPID, PPIH, PPP1CA, PPP1R12A, PPP1R8, PRDX1, PRDX2, PRKCI, PRKDC, PRMT5, PROK2, PROKR2, PRORP, PRPF19, PRPF40A, PRPS1, PRR11, PRR14, PRR16, PSAP, PSMA1, PSMA2, PSMA3, PSMA5, PSMA7, PSMB1, PSMB2, PSMB5, PSMB6, PSMC1, PSMC2, PSMC3, PSMC3IP, PSMC4, PSMC5, PSMC6, PSMD1, PSMD11, PSMD12, PSMD13, PSMD2, PSMD3, PSMD6, PSMD8, PSMD9, PSME3, PSMG1, PSMG3, PSTK, PTCD3, PTCH2, PTEN, PTGFRN, PTGS2, PTK6, PTPA, PTPMT1, PTPN23, QRSL1, RAB10, RAB11A, RAB11B, RAB12, RAB13, RAB14, RAB15, RAB18, RAB1A, RAB1B, RAB21, RAB27A, RAB2A, RAB2B, RAB32, RAB33B, RAB34, RAB39A, RAB3A, RAB3B, RAB3D, RAB3GAP1, RAB3GAP2, RAB42, RAB43, RAB5A, RAB5B, RAB5C, RAB6A, RAB6B, RAB6C, RAB7A, RAB8A, RAB8B, RAC1, RACK1, RAD21, RALA, RAP1B, RAP1GAP2, RBM45, RCC1L, RCE1, RCL1, RDH10, RDH11, RER1, REXO2, RHOA, RHOD, RHOG, RHOJ, RIGI, RNASEH1, RNF103, RNF113A, RNF122, RNF123, RNF139, RNF2, RNF217, RNF40, RPL23A, RPL34, RPL35, RPL38, RPL7, RPN2, RPP14, RPS27A, RPS5, RPSA2, RPTOR, RRAD, RRAGA, RSAD2, RSRC2, SAE1, SAMD9L, SARS2, SBSPON, SC5D, SCAP, SCCPDH, SCD, SCFD1, SCO1, SCO2, SDHB, SDHD, SEC61G, SELENOK, SELENOW, SERINC3, SETD1B, SETD5, SF3A2, SF3A3, SFN, SGF29, SGSM2, SH2B2, SH2D1A, SH3GLB2, SHMT2, SIGMAR1, SKP2, SLC16A13, SLC17A5, SLC22A15, SLC22A9, SLC25A1, SLC25A19, SLC25A26, SLC25A28, SLC25A3, SLC25A33, SLC25A46, SLC25A5, SLC25A51, SLC25A52, SLC27A4, SLC2A1, SLC30A1, SLC30A9, SLC33A1, SLC35A2, SLC35B2, SLC39A3, SLC39A7, SLC39A9, SLC3A2, SLC44A3, SLC6A9, SMC2, SMG6, SMPD1, SNAP29, SNRNP200, SOAT1, SOBP, SOD1, SOD2, SOD3, SP110, SPART, SPNS1, SPOP, SPRR3, SPTBN2, SPTLC2, SQLE, SQSTM1, SREBF1, SREBF2, SRGAP2, SRI, SRP14, SRRD, SRSF10, SRSF3, SSR3, SSR4, SSTR4, STAM, STARD13, STARD7, STK11, STX5, STXBP3, SUPT16H, SUPT20H, SUPV3L1, SYCP1, SYPL2, SYS1, SYT12, SYVN1, TACC1, TADA1, TADA2B, TAF1, TAF2, TAF3, TAF5L, TAF8, TAF9, TAGLN2, TANGO2, TANGO6, TARS2, TAS2R4, TBC1D15, TBC1D25, TBC1D3, TBC1D3G, TBC1D5, TBCD, TBCEL, TBX10, TCP1, TECR, TECRL, TEFM, TELO2, TF, TFAM, THAP12, THG1L, THOC6, THSD7A, TIFA, TIMM10, TIMM23, TIMM8B, TIMMDC1, TJP2, TLCD4, TLDC2, TM6SF2, TMED10, TMEM114, TMEM126B, TMEM132A, TMEM139, TMEM14B, TMEM151A, TMEM164, TMEM165, TMEM208, TMEM259, TMEM41B, TMPRSS11A, TMSB15B, TMT1A, TMT1B, TNPO3, TOE1, TOMM20, TOMM22, TOMM40, TOMM70, TOP1, TP53RK, TPI1, TRAF6, TRAIP, TRAM1L1, TRAPPC1, TRAPPC11, TRAPPC3, TRIB1, TRIM17, TRIM49, TRIM73, TRIM74, TRIT1, TRMT10C, TRNAU1AP, TRRAP, TSC1, TSC2, TSFM, TSG101, TSPAN7, TTI1, TTPAL, TUBA1B, TUBA1C, TUBB, TUBB4B, TUBD1, TUBG1, TUBGCP3, TUFM, TXN, TXN2, TXNDC16, TXNRD3, UBA1, UBA2, UBA5, UBA52, UBA6, UBAC2, UBALD2, UBE2B, UBE2E1, UBE2G2, UBE2I, UBE2J1, UBE2J2, UBE2L6, UBE2M, UBE2V1, UBE3C, UBL4B, UBL5, UBR2, UBR3, UBR4, UBTF, UBXN2B, UBXN4, UFD1, UGCG, UGT2B11, UGT3A1, UNC93B1, UQCR10, UQCRB, UQCRC1, UQCRFS1, UQCRH, UQCRQ, URI1, USE1, USH1G, USP13, USP15, USP17L19, USP22, USP31, USP33, USP39, USP5, USP7, USP8, VAT1, VCP, VEZT, VIM, VIRMA, VMA12, VMA22, VMP1, VPS11, VPS13C, VPS16, VPS18, VPS28, VPS29, VPS35, VPS39, VPS41, VPS45, VPS52, VPS54, WAPL, WARS2, WASL, WDR18, WDR43, WDR77, WDR82, WDR83, WWOX, XBP1, XDH, XPNPEP3, XPO1, XPOT, XRN1, YAP1, YARS2, YBEY, YIF1A, YJU2B, YKT6, YRDC, YWHAQ, YWHAZ, ZBTB17, ZC3HAV1, ZC3HC1, ZDHHC13, ZDHHC5, ZNG1F, ZNHIT1, ZNHIT2, ZNHIT3, ZPR1, ZW10

Column: media-3.xlsx-Sheet2-Unnamed_2
Genes (2373): A1CF, A2M, AAAS, AADAC, AADACL2, AAK1, AAMP, AAR2, AARS1, AARSD1, AATF, ABCA3, ABCB1, ABCB6, ABCB8, ABCD3, ABCE1, ABCF2, ABHD10, ABHD12, ABHD15, ABHD3, ABHD5, ACAA1, ACAA2, ACACA, ACAD11, ACAD9, ACADM, ACADS, ACADSB, ACADVL, ACAT1, ACAT2, ACBD3, ACBD5, ACIN1, ACLY, ACO1, ACO2, ACOT1, ACOT13, ACOT7, ACOT9, ACOX1, ACOX3, ACSF2, ACSL1, ACSL3, ACSL4, ACSS3, ACTA1, ACTB, ACTBL2, ACTL6A, ACTN1, ACTN4, ACTR1A, ACTR2, ACTR3, ACY1, ADAM10, ADAM9, ADAR, ADD1, ADD3, ADGRL2, ADH5, ADI1, ADISSP, ADORA1, ADPGK, ADRM1, ADSL, ADSS2, AFDN, AFG3L2, AFP, AGA, AGFG1, AGFG2, AGMAT, AGPAT5, AGPS, AGR2, AGRN, AGTRAP, AHCY, AHCYL1, AHNAK, AHSA1, AHSG, AIFM1, AIFM2, AIMP1, AIMP2, AIP, AJUBA, AK1, AK2, AK3, AK4, AK6, AKAP1, AKAP13, AKAP8L, AKR1A1, ALB, ALCAM, ALDH16A1, ALDH18A1, ALDH1A1, ALDH1A2, ALDH1B1, ALDH2, ALDH3A2, ALDH5A1, ALDH6A1, ALDH7A1, ALDH9A1, ALDOA, ALDOC, ALG5, ALG9, ALYREF, AMACR, AMPD2, AMT, ANKLE2, ANO6, ANP32A, ANP32E, ANPEP, ANXA11, ANXA2, ANXA3, ANXA4, ANXA5, ANXA6, ANXA7, AP1B1, AP1M1, AP1S1, AP2M1, AP3D1, APEH, APEX1, APLP2, APMAP, APOB, APOE, APRT, ARCN1, ARFGAP2, ARG1, ARHGAP1, ARHGAP25, ARHGAP5, ARHGDIA, ARID3A, ARL1, ARL6IP4, ARMC1, ARMC10, ARPC1B, ARPC2, ARPC3, ARPC4, ARPC5L, ARSA, ARSL, ASAH1, ASF1A, ASGR1, ASGR2, ASH1L, ASL, ASNS, ASPH, ATAD2B, ATAD3A, ATAD3B, ATAD3C, ATG4B, ATIC, ATL2, ATL3, ATP11B, ATP13A1, ATP1A1, ATP1B1, ATP1B3, ATP2A2, ATP2B1, ATP2B2, ATP2C1, ATP5F1A, ATP5F1B, ATP5F1C, ATP5F1D, ATP5IF1, ATP5MC1, ATP5ME, ATP5MF-PTCD1, ATP5PB, ATP5PD, ATP5PF, ATP5PO, ATP6AP1, ATP6V0A1, ATP6V0D1, ATP6V1A, ATP6V1B2, ATP6V1D, ATP6V1E1, ATP6V1G1, ATP6V1H, ATXN2L, AUP1, AURKAIP1, B3GAT3, B4GALT4, B4GALT5, B4GAT1, BAG2, BAG6, BAIAP2L1, BAX, BAZ1A, BCAM, BCAP31, BCAS2, BCL2L1, BCL2L13, BCLAF1, BDH2, BICDL1, BID, BKGD, BLMH, BLVRB, BNIP1, BNIP3L, BNIPL, BOP1, BORCS6, BPNT2, BRD8, BSG, BTF3, BTF3L4, BUB3, C19orf25, C19orf47, C1QBP, C1orf35, C2CD5, C2orf72, C3, C5, C6orf120, CA2, CACYBP, CAD, CALD1, CALM3, CALR, CALU, CAMK2D, CAND1, CANX, CAP1, CAP2, CAPG, CAPN1, CAPRIN1, CAPZA1, CAPZA2, CARHSP1, CARM1, CASP7, CAST, CAT, CAVIN1, CBR1, CBS, CBX1, CBX3, CCAR1, CCAR2, CCDC110, CCDC12, CCDC124, CCDC134, CCDC167, CCDC43, CCDC47, CCDC51, CCDC6, CCNT1, CCPG1, CCS, CCT2, CCT3, CCT4, CCT5, CCT6A, CCT6B, CCT7, CCT8, CD276, CD2AP, CD2BP2, CD7, CDC37, CDC40, CDC42, CDC42EP1, CDC42EP4, CDC42SE2, CDC5L, CDC73, CDCA3, CDH17, CDH2, CDK2, CDK5RAP3, CDV3, CEMIP2, CERS2, CES1, CFAP20, CFL1, CFL2, CGN, CHCHD3, CHCHD6, CHDH, CHERP, CHID1, CHLSN, CHMP2A, CHMP4B, CHMP5, CHMP6, CHP1, CHUK, CIAO1, CIAO2A, CIAO2B, CIDEB, CIRBP, CKAP4, CKAP5, CKB, CKS1B, CLDN1, CLDN12, CLGN, CLIC1, CLIC4, CLINT1, CLIP1, CLNS1A, CLPP, CLPTM1, CLPTM1L, CLPX, CLSTN1, CLTA, CLTC, CLU, CLUH, CMC1, CMPK1, CNDP2, CNN3, CNOT1, CNOT3, CNOT7, CNP, CNPY3, CNPY4, CNTRL, COA3, COA4, COASY, COCH, COG1, COG3, COG5, COG7, COG8, COL12A1, COL14A1, COL18A1, COL26A1, COL2A1, COL5A2, COLGALT1, COPA, COPB1, COPB2, COPE, COPG1, COPS3, COPS4, COPS5, COPS6, COPS7B, COPS8, COPZ1, CORO1B, CORO1C, COX17, COX4I1, COX5A, COX5B, COX6A1, COX6C, COX7A2, COXFA4, CPD, CPM, CPNE1, CPNE3, CPOX, CPSF1, CPSF2, CPSF6, CPSF7, CPVL, CRK, CRKL, CRNKL1, CRTAP, CRYZ, CS, CSDE1, CSE1L, CSNK2A1, CSNK2A2IP, CSRP1, CST3, CSTA, CSTB, CSTF2, CTNNA1, CTNNB1, CTNNBL1, CTNND1, CTPS1, CTSB, CTSC, CTSD, CTSZ, CTTN, CUL4B, CUX1, CWC15, CWC27, CYB5A, CYB5B, CYB5R3, CYC1, CYCS, CYFIP2, CYP20A1, CYP27A1, CYP51A1, CYRIB, CZIB, DAD1, DAG1, DAP3, DARS1, DARS2, DAZAP1, DBI, DBN1, DBNL, DBT, DCAF1, DCD, DCPH1, DCTN1, DCTN2, DCTN4, DCTPP1, DDAH2, DDB1, DDI2, DDOST, DDRGK1, DDT, DDX1, DDX17, DDX19A, DDX21, DDX23, DDX24, DDX39A, DDX39B, DDX3X, DDX42, DDX46, DDX47, DDX5, DDX55, DDX6, DECR1, DEGS1, DERL1, DERL2, DFFA, DHCR24, DHCR7, DHDDS, DHFR, DHODH, DHRS1, DHRS3, DHRS7, DHX15, DHX29, DHX30, DHX36, DHX9, DIABLO, DIAPH1, DIMT1, DIPK2A, DIS3, DKC1, DLAT, DLD, DLG1, DLL3, DLST, DNAAF1, DNAH5, DNAJA1, DNAJA2, DNAJA3, DNAJB1, DNAJB11, DNAJB5, DNAJB6, DNAJC1, DNAJC10, DNAJC11, DNAJC13, DNAJC3, DNAJC7, DNAJC8, DNAJC9, DNAL4, DNM1L, DPM1, DPP3, DPP4, DPY19L1, DPY30, DPYSL2, DPYSL5, DR1, DRG1, DRG2, DSC2, DSG2, DSTN, DTYMK, DUS3L, DUSP9, DUT, DVL2, DYNC1H1, DYNC1I2, DYNC1LI1, DYNLL1, DYNLRB2, EBP, ECE1, ECH1, ECHDC1, ECHS1, ECI1, ECI2, ECSIT, EDC3, EDC4, EDF1, EEA1, EEF1A1, EEF1A2, EEF1B2, EEF1D, EEF1G, EEF2, EFCAB5, EFL1, EFTUD2, EGFR, EHD1, EHD4, EHHADH, EHMT2, EIF1, EIF1AX, EIF2A, EIF2AK3, EIF2AK4, EIF2B1, EIF2B5, EIF2S1, EIF2S2, EIF2S3, EIF3A, EIF3B, EIF3C, EIF3D, EIF3E, EIF3F, EIF3G, EIF3H, EIF3I, EIF3J, EIF3K, EIF3L, EIF3M, EIF4A1, EIF4A2, EIF4A3, EIF4B, EIF4E, EIF4E2, EIF4G1, EIF4G2, EIF4H, EIF5, EIF5A, EIF5B, EIF6, ELAC2, ELAVL1, ELMOD2, ELOVL1, ELOVL5, ELP1, EMC1, EMC2, EMC4, EMC7, EMC8, EMD, ENDOG, ENO1, ENO3, ENPP1, ENTPD1, ENTPD5, ENY2, EPB41L2, EPB41L5, EPCAM, EPHB4, EPHX1, EPHX2, EPHX4, EPN1, EPPK1, EPRS1, EPS15, EPS8, EPS8L2, ERAP1, ERCC2, ERCC3, ERGIC1, ERH, ERLEC1, ERLIN1, ERLIN2, ERMP1, ERN1, ERO1A, ERP29, ERP44, ESD, ESF1, ESYT1, ETFA, ETFB, ETHE1, EWSR1, EXOSC10, EXOSC3, EXOSC4, EXOSC7, EZR, F10, F11R, F2, F5, F7, FAAH, FABP5, FADS1, FADS2, FAF1, FAF2, FAHD1, FAM120A, FAM151A, FAM162A, FAM177A1, FAM3C, FAM50A, FANCI, FARSA, FARSB, FASN, FASTKD2, FASTKD4, FASTKD5, FBL, FBLN1, FBXO22, FDFT1, FDPS, FEN1, FERMT2, FGA, FGB, FGG, FH, FKBP10, FKBP11, FKBP14, FKBP15, FKBP1A, FKBP2, FKBP4, FKBP5, FKBP7, FKBP8, FKBP9, FLII, FLNA, FLNB, FLNC, FLOT1, FLOT2, FN1, FNDC3A, FNDC3B, FOXRED1, FRAS1, FSCN1, FTH1, FTL, FTSJ3, FUBP1, FUBP3, FURIN, FUS, FXR1, FXR2, G3BP1, G3BP2, G6PD, GAA, GADD45GIP1, GAK, GALK1, GALM, GALNS, GALNT2, GAMT, GANAB, GAPDH, GAPVD1, GARS1, GART, GATM, GBA1, GC, GCAT, GCDH, GCN1, GCSH, GDI2, GEMIN5, GET3, GFM1, GFPT1, GGCX, GGH, GGT7, GIGYF2, GLA, GLB1, GLDC, GLIPR2, GLMN, GLO1, GLOD4, GLRX3, GLRX5, GLS, GLUD1, GLUD2, GLUL, GMFB, GMPS, GNAI1, GNAI2, GNAI3, GNAQ, GNAS, GNB1, GNB2, GNS, GOLGA1, GOLGA4, GOLGB1, GOLM1, GOPC, GORASP2, GOSR1, GOT1, GOT2, GPAA1, GPAT3, GPAT4, GPC3, GPC6, GPD2, GPI, GPKOW, GPS1, GRB2, GRHPR, GRIPAP1, GRPEL1, GRSF1, GRWD1, GSDME, GSPT1, GSR, GSS, GSTK1, GSTO1, GSTP1, GTF2E2, GTF2F1, GTF2I, GTF3C5, GTPBP4, GUSB, H1-0, H1-1, H1-10, H1-2, H1-3, H1-4, H1-5, H2AC20, H2BC18, H2BC21, H6PD, HACD2, HACD3, HACL1, HACL2, HADHA, HADHB, HAX1, HCFC1, HDAC1, HDDC3, HDGF, HDHD3, HDHD5, HDLBP, HEATR3, HECTD1, HERC6, HEXA, HEXB, HEXIM1, HGD, HGS, HIBADH, HIBCH, HIF1AN, HIGD2A, HINT1, HINT2, HK2, HLA-A, HM13, HMGB1, HMGB2, HMGB3, HMGCS1, HMGN2, HMOX1, HMOX2, HNMT, HNRNPA0, HNRNPA1, HNRNPA2B1, HNRNPA3, HNRNPAB, HNRNPC, HNRNPD, HNRNPDL, HNRNPF, HNRNPH1, HNRNPH2, HNRNPH3, HNRNPK, HNRNPL, HNRNPLL, HNRNPM, HNRNPR, HNRNPU, HNRNPUL1, HNRNPUL2, HOOK1, HP1BP3, HPRT1, HS1BP3, HS2ST1, HSD17B10, HSD17B11, HSD17B12, HSD17B4, HSD17B7, HSD3B7, HSDL2, HSP90AA1, HSP90AB1, HSP90B1, HSPA14, HSPA1B, HSPA2, HSPA4, HSPA5, HSPA8, HSPA9, HSPB1, HSPD1, HSPE1, HSPH1, HTATSF1, HTRA2, HUWE1, HYOU1, HYPK, IARS1, IARS2, IDH1, IDH2, IDH3A, IDH3B, IDH3G, IDI1, IFT81, IGF2BP1, IGF2BP2, IGF2BP3, IK, IKBIP, IL18, IL1R2, IL1RAP, IL6ST, ILF2, ILF3, ILKAP, IMMT, IMP3, IMPDH1, IMPDH2, INF2, INTS13, IP6K1, IPO4, IPO5, IPO7, IPO9, IQANK1, IQGAP1, IQGAP2, IQSEC2, IRAG1, IREB2, IRF2BP2, IRGQ, ISOC1, ISOC2, IST1, ITCH, ITGA6, ITGAV, ITGB1, ITIH2, ITIH3, ITM2B, ITM2C, ITPRID1, ITSN1, JAGN1, JMJD6, JPT1, JPT2, JUP, KARS1, KDM3B, KGD4, KHDRBS1, KHSRP, KIAA0319L, KIAA1217, KIAA2013, KIF13B, KIF16B, KIF2A, KIF5B, KNG1, KPNA2, KPNB1, KRR1, KRT1, KRT10, KRT13, KRT14, KRT16, KRT18, KRT19, KRT2, KRT6B, KRT78, KRT79, KRT8, KRT9, KTN1, LACTB, LACTB2, LAMA5, LAMB1, LAMC1, LAMP1, LAMTOR1, LAMTOR3, LAMTOR5, LAP3, LARP1, LARP4, LARP7, LARS1, LARS2, LASP1, LBR, LCLAT1, LDAH, LDHA, LEMD3, LEO1, LETM1, LGALS3, LGMN, LIMA1, LIN28B, LIN7A, LIN7C, LIPC, LMAN1, LMAN2, LMAN2L, LMBRD1, LMNA, LMNB1, LMNB2, LMO7, LNPK, LOC102724023, LONP1, LOX, LPCAT1, LPCAT4, LPGAT1, LPP, LRCH4, LRP1, LRPAP1, LRPPRC, LRRC30, LRRC47, LRRC59, LRRFIP1, LSG1, LSM14A, LSM2, LSM3, LSM5, LSM8, LSR, LSS, LTA4H, LUC7L, LUC7L2, LUC7L3, LYAR, M6PR, MAD1L1, MAD2L1, MAGED2, MAGOH, MAGOHB, MAGT1, MAL2, MALT1, MAN1A1, MAN1B1, MAN2B1, MAOB, MAP1S, MAP2K1, MAP2K2, MAP3K11, MAP4, MAPK1, MAPK1IP1L, MAPK3, MAPRE1, MARCKS, MARCKSL1, MARS1, MAT2A, MAT2B, MATR3, MAVS, MBLAC2, MCCC1, MCCC2, MCFD2, MCM2, MCM3, MCM4, MCM5, MCM6, MCM7, MDH1, MDH2, ME1, MED12, MEIKIN, MEMO1, MESD, METAP2, MFF, MFN1, MFN2, MGAT1, MGME1, MGST1, MGST2, MIA2, MIA3, MICU2, MIF, MINK1, MINPP1, MIX23, MLEC, MLF2, MMACHC, MMGT1, MMUT, MOGS, MOSPD2, MOV10, MPHOSPH10, MPST, MRPL1, MRPL11, MRPL13, MRPL15, MRPL16, MRPL18, MRPL19, MRPL22, MRPL23, MRPL24, MRPL3, MRPL37, MRPL39, MRPL4, MRPL40, MRPL41, MRPL42, MRPL45, MRPL47, MRPL49, MRPL50, MRPL52, MRPL54, MRPL55, MRPS11, MRPS14, MRPS22, MRPS23, MRPS24, MRPS27, MRPS28, MRPS34, MRPS35, MRPS7, MRS2, MRTO4, MSI1, MSI2, MT-CO2, MTAP, MTARC1, MTCH2, MTCL1, MTDH, MTFP1, MTFR1, MTHFD1, MTHFD1L, MTHFD2, MTIF2, MTOR, MTPN, MTREX, MTTP, MTX1, MUC1, MUC16, MVD, MYBPC3, MYDGF, MYG1, MYH10, MYH14, MYH9, MYL12B, MYL6, MYO18A, MYO1B, MYO1C, MYO6, MZF1, N4BP2, NAA10, NACA, NACA2, NADK2, NAE1, NAGK, NAGLU, NAMPT, NANS, NAP1L1, NAP1L4, NAPA, NARS1, NASP, NAT10, NAXE, NBAS, NCALD, NCAPH, NCBP1, NCEH1, NCLN, NCR2, NCSTN, NDRG1, NDRG3, NDUFA10, NDUFA12, NDUFA13, NDUFA2, NDUFA6, NDUFA7, NDUFA8, NDUFA9, NDUFAF2, NDUFAF3, NDUFB4, NDUFB5, NDUFB6, NDUFB8, NDUFC2, NDUFS1, NDUFS2, NDUFS3, NDUFS5, NDUFS6, NDUFV1, NDUFV2, NECTIN2, NEDD8-MDP1, NELFA, NELFE, NENF, NES, NEU1, NEURL4, NFKB1, NFS1, NFU1, NFXL1, NHERF1, NHERF2, NID1, NIPSNAP1, NIPSNAP2, NIT2, NLE1, NLN, NME2, NME6, NMNAT1, NMT1, NNT, NOB1, NOL9, NOMO2, NONO, NOP16, NOP2, NOP56, NOP58, NPLOC4, NPM1, NPM3, NPTN, NQO1, NRAS, NRDC, NRP1, NSDHL, NSF, NSFL1C, NSUN2, NT5C3A, NT5DC1, NTMT1, NTS, NUBPL, NUCB1, NUCB2, NUCKS1, NUCLEOLIN, NUDC, NUDCD2, NUDT19, NUDT5, NUFIP2, NUP133, NUP155, NUP205, NUP210, NUP214, NUP35, NUP50, NUP54, NUP58, NUP62, NUP93, NUP98, NUS1, NXF1, OAT, OCIAD1, OCLN, OGA, OGDH, OLA1, OPA1, OPHN1, ORMDL1, OS9, OSBP, OTUB1, OTUD6B, OXA1L, OXCT1, P3H1, P3H2, P4HA1, P4HA2, P4HB, PA2G4, PABPC1, PABPC4, PABPN1, PACSIN2, PACSIN3, PAF1, PAFAH1B1, PAFAH1B2, PAFAH1B3, PAICS, PAIP1, PAK2, PALM2AKAP2, PALMD, PALS2, PAM16, PAPOLA, PAPSS1, PARD3, PARK7, PARL, PARP1, PATL1, PAWR, PBXIP1, PC, PCBD1, PCBP1, PCCB, PCK2, PCMT1, PCNA, PCSK6, PCSK9, PCYOX1, PCYT2, PDAP1, PDCD2L, PDCD4, PDCD5, PDCD6IP, PDE3A, PDE3B, PDHA1, PDHB, PDIA3, PDIA4, PDIA5, PDIA6, PDLIM1, PDLIM5, PDPR, PDXDC1, PDXP, PDZK1, PEBP1, PECR, PEF1, PEG10, PEPD, PET117, PEX14, PEX2, PFAS, PFDN2, PFDN4, PFKL, PFKM, PFN1, PFN2, PGAM1, PGAM5, PGD, PGK1, PGLS, PGM1, PGM3, PGRMC1, PGRMC2, PHB1, PHB2, PHF5A, PHGDH, PHLPP2, PHPT1, PICALM, PIGK, PIGS, PIN1, PIN4, PIR, PITPNA, PITPNB, PKHD1L1, PKM, PKMYT1, PKN2, PKP2, PLBD1, PLD1, PLD3, PLEC, PLEKHA5, PLIN2, PLIN3, PLOD1, PLOD2, PLOD3, PLRG1, PLS3, PLTP, PLXNC1, PMPCA, PMPCB, PNKD, PNN, PNP, PNPLA2, PNPLA3, PNPLA6, PNPT1, POFUT1, POGLUT1, POLDIP2, POLDIP3, POLR1C, POLR1G, POLR2B, POLR2C, POLR2H, PON2, PON3, POP1, POP7, POR, POTEF, PPA1, PPA2, PPAT, PPFIBP1, PPIA, PPIB, PPIC, PPIF, PPIL2, PPIL3, PPIL4, PPL, PPM1F, PPM1G, PPME1, PPOX, PPP1CA, PPP1CB, PPP1R11, PPP1R14B, PPP1R7, PPP1R8, PPP2CB, PPP2R1A, PPP2R1B, PPP2R2A, PPP4R2, PPP4R3A, PPP5C, PPT1, PQBP1, PRCC, PRCP, PRDX1, PRDX2, PRDX3, PRDX4, PRDX5, PRDX6, PREB, PREP, PRIM1, PRKAA1, PRKAR1A, PRKAR2A, PRKCI, PRKCSH, PRKD1, PRKDC, PRMT1, PROM1, PROS1, PRP4K, PRPF19, PRPF31, PRPF38A, PRPF40A, PRPF6, PRPF8, PRRC1, PRRC2A, PRRC2B, PRRC2C, PRXL2A, PSAP, PSAT1, PSEN1, PSMA1, PSMA2, PSMA3, PSMA4, PSMA5, PSMA6, PSMA7, PSMB1, PSMB2, PSMB3, PSMB4, PSMB5, PSMB6, PSMB7, PSMC1, PSMC2, PSMC3, PSMC4, PSMC5, PSMC6, PSMD1, PSMD11, PSMD12, PSMD13, PSMD14, PSMD2, PSMD3, PSMD4, PSMD6, PSMD7, PSMD8, PSME1, PSME2, PSME3, PSME3IP1, PSMG1, PSPC1, PTBP1, PTCD3, PTGES3, PTMA, PTMS, PTPN1, PTPN11, PTPN2, PTPN23, PTPRA, PTPRF, PTPRS, PTRH2, PTRHD1, PUF60, PUM1, PURA, PURB, PUS1, PUS7, PXMP4, PYCR1, PYGL, PYM1, QARS1, QKI, QPCTL, RAB10, RAB11A, RAB13, RAB14, RAB18, RAB1A, RAB1B, RAB21, RAB27A, RAB2A, RAB31, RAB32, RAB34, RAB3A, RAB3B, RAB3GAP1, RAB43, RAB4A, RAB5A, RAB5B, RAB5C, RAB6A, RAB7A, RAB8A, RAB8B, RAB9A, RABGGTA, RABL3, RABL6, RACGAP1, RACK1, RAD23B, RAD9A, RALA, RALB, RALY, RAMAC, RAN, RANBP1, RANBP2, RANBP3, RANBP9, RANGAP1, RAP1B, RAPGEF2, RARS1, RAVER1, RBBP4, RBBP7, RBFOX2, RBM10, RBM12, RBM14, RBM3, RBM33, RBM39, RBM4, RBM42, RBM47, RBM4B, RBM6, RBM8A, RBMX, RBP4, RCC1, RCC2, RCN1, RCN2, RDH10, RDH11, RDH14, RDX, RECQL, REEP4, REEP6, RETREG3, RETSAT, RFC1, RHBDD1, RHOA, RHOG, RHPN2, RIMOC1, RNF13, RNF150, RNF20, RNF40, RNF44, RNH1, RNMT, RNPEP, RNPS1, RO60, RPA1, RPF2, RPIA, RPL10A, RPL11, RPL12, RPL13, RPL13A, RPL14, RPL15, RPL17, RPL18, RPL18A, RPL19, RPL21, RPL22, RPL23, RPL23A, RPL24, RPL26, RPL26L1, RPL27, RPL27A, RPL28, RPL29, RPL3, RPL30, RPL31, RPL32, RPL34, RPL35, RPL35A, RPL36, RPL37, RPL37A, RPL38, RPL4, RPL5, RPL6, RPL7, RPL7A, RPL8, RPLP0, RPLP1, RPN1, RPN2, RPS10, RPS11, RPS12, RPS13, RPS14, RPS15, RPS15A, RPS16, RPS18, RPS19, RPS2, RPS20, RPS21, RPS23, RPS24, RPS25, RPS26, RPS27, RPS27A, RPS28, RPS29, RPS3, RPS3A, RPS4X, RPS5, RPS6, RPS6KA3, RPS7, RPS8, RPS9, RPSA, RRAS2, RRBP1, RRP12, RSAD1, RTCB, RTN4, RUSF1, RUVBL1, RUVBL2, S100A10, SACM1L, SAE1, SAFB, SAMM50, SARDH, SARNP, SARS1, SARS2, SART1, SART3, SBDS, SBNO1, SCAMP1, SCAMP2, SCAMP3, SCAPER, SCARB1, SCARB2, SCCPDH, SCD, SCFD1, SCLY, SCO1, SCP2, SCRIB, SCRN1, SDCBP, SDF2, SDF2L1, SDF4, SDHA, SDHB, SEC11A, SEC13, SEC16A, SEC22B, SEC23A, SEC23B, SEC23IP, SEC24A, SEC24C, SEC24D, SEC31A, SEC61A1, SEC61B, SEC62, SEC63, SEH1L, SEL1L, SEL1L3, SELENOF, SELENOI, SEMA4G, SEPHS1, SEPTIN2, SEPTIN7, SEPTIN9, SERBP1, SERPINA1, SERPINB1, SERPINF1, SERPINH1, SET, SETD1B, SF1, SF3A1, SF3A2, SF3A3, SF3B1, SF3B2, SF3B3, SF3B4, SF3B6, SFPQ, SFXN1, SFXN2, SFXN5, SGPL1, SGTA, SH3BGRL3, SHMT2, SHTN1, SKIC8, SKP1, SLC12A2, SLC16A1, SLC16A7, SLC18B1, SLC19A3, SLC1A5, SLC25A1, SLC25A10, SLC25A11, SLC25A13, SLC25A3, SLC25A5, SLC25A6, SLC26A6, SLC27A2, SLC27A4, SLC2A1, SLC35A2, SLC38A10, SLC38A2, SLC39A7, SLC3A2, SLC4A1AP, SLC4A2, SLC7A2, SLC7A5, SLC7A6, SLFN12L, SLIRP, SLMAP, SMARCAD1, SMARCE1, SMC1A, SMC3, SMC4, SMCHD1, SMN1, SMS, SMTNL1, SMU1, SNAP23, SND1, SNRNP200, SNRNP40, SNRNP70, SNRPA, SNRPA1, SNRPB, SNRPB2, SNRPD1, SNRPD2, SNRPD3, SNRPE, SNRPF, SNRPG, SNW1, SNX2, SNX3, SNX5, SOAT1, SOD1, SOD2, SON, SORD, SPAG5, SPAG9, SPATS2, SPATS2L, SPCS2, SPDL1, SPG11, SPR, SPTAN1, SPTBN1, SPTBN2, SPTLC1, SPTLC2, SPTLC3, SQLE, SQSTM1, SRCIN1, SRM, SRP14, SRP68, SRP72, SRP9, SRPK1, SRPRA, SRPRB, SRRM1, SRRM2, SRRT, SRSF1, SRSF10, SRSF11, SRSF2, SRSF3, SRSF4, SRSF5, SRSF7, SRSF9, SSB, SSBP1, SSR1, SSR3, SSR4, SSRP1, ST13, ST6GAL1, STAM, STAP2, STAT1, STAT3, STAU1, STBD1, STIM1, STIP1, STK26, STMN1, STOM, STOML2, STRAP, STRIP1, STRN3, STRN4, STT3A, STT3B, STX12, STX18, STX3, STX5, STX7, STX8, SUB1, SUCLG2, SUGP2, SUGT1, SUMF2, SUMO2, SUN2, SUPT5H, SUPT6H, SURF1, SURF4, SYAP1, SYMPK, SYNCRIP, SYNJ2BP, SYPL1, TAB1, TACC1, TACC3, TACO1, TAF15, TAGLN2, TALDO1, TARDBP, TARS1, TARS2, TBC1D15, TBCA, TBCB, TBL2, TBXA2R, TCERG1, TCF25, TCP1, TECR, TENM3, TERF2IP, TES, TF, TFAM, TFG, TFRC, THBS1, THNSL1, THOP1, THRAP3, THUMPD1, THUMPD3, TIA1, TIAL1, TIMCC, TIMM10, TIMM17B, TIMM23, TIMM44, TIMM50, TIMM8B, TIMMDC1, TIPRL, TJP1, TJP2, TKFC, TKT, TLN1, TM9SF2, TM9SF4, TMCO1, TMCO6, TMED10, TMED2, TMED4, TMED9, TMEM106B, TMEM109, TMEM126A, TMEM128, TMEM165, TMEM205, TMEM230, TMEM258, TMEM33, TMEM41B, TMEM43, TMEM87A, TMOD3, TMPO, TMPPE, TMPRSS6, TMSB10, TMT1A, TMT1B, TMUB1, TMUB2, TMX1, TMX2, TMX3, TNPO1, TNS3, TOLLIP, TOM1, TOMM20, TOMM22, TOMM34, TOMM40, TOMM70, TOP1, TOP2B, TOR1A, TOR1AIP1, TOR1AIP2, TOR1B, TOR2A, TOR3A, TP53BP1, TPD52, TPD52L2, TPI1, TPM1, TPM2, TPM3, TPM4, TPP1, TPP2, TPR, TPRG1L, TPT1, TRA2A, TRA2B, TRAM1, TRAP1, TRIM28, TRIM32, TRIM71, TRIP4, TRMT112, TRMT61A, TRNT1, TSEN34, TSFM, TSG101, TSGA10IP, TSHZ2, TSN, TSNAX, TSR1, TST, TTLL12, TTR, TTYH3, TUBA1A, TUBA1C, TUBA3D, TUBA4A, TUBB, TUBB2A, TUBB2B, TUBB4A, TUBB4B, TUBB6, TUBB8, TUBG1, TUFM, TVP23C-CDRT4, TWF1, TXN, TXN2, TXNDC12, TXNDC17, TXNDC5, TXNL1, TXNRD1, TXNRD2, TYMS, U2AF2, U2SURP, UBA1, UBA2, UBA5, UBAC2, UBAP2L, UBE2A, UBE2G1, UBE2G2, UBE2K, UBE2M, UBE2N, UBE2O, UBE2S, UBE2V1, UBE2V2, UBE4A, UBQLN1, UBQLN2, UBR4, UBR5, UBXN1, UBXN4, UBXN7, UCHL1, UCHL3, UCHL5, UFD1, UFL1, UGDH, UGGT1, UGP2, UMAD1, UMPS, UNC50, UPF1, UQCC2, UQCRB, UQCRC1, UQCRC2, UQCRFS1, UQCRQ, USO1, USP10, USP14, USP15, USP33, USP39, USP5, USP7, UTP3, UTRN, VAMP3, VAMP8, VAPA, VAPB, VARS1, VAT1, VCL, VCP, VDAC1, VDAC2, VDAC3, VGLL4, VIL1, VIM, VMA12, VMP1, VPS26A, VPS35, VPS45, VRK2, VSNL1, VTA1, VTI1A, VTI1B, VTN, WARS1, WASF1, WASHC2A, WASHC2C, WASHC4, WBP11, WDFY1, WDR1, WDR11, WDR4, WDR5, WDR6, WDR82, WFS1, XAB2, XPA, XPNPEP1, XPNPEP3, XPO1, XPO5, XRCC5, XRCC6, XRN2, XTBD1, XYLB, YAP1, YARS1, YBX1, YBX3, YIPF3, YIPF4, YME1L1, YRDC, YTHDF2, YTHDF3, YWHAB, YWHAE, YWHAG, YWHAH, YWHAQ, YWHAZ, ZC3H11A, ZC3H15, ZC3H18, ZC3H4, ZC3HAV1, ZCCHC8, ZDHHC5, ZFYVE16, ZMPSTE24, ZNF276, ZNF281, ZNF326, ZNF638, ZPR1, ZW10, ZYX
